Paper: PMC12794163
Source: Rummagene, which extracts columns of genes from supplementary tables. Genes are given as human symbols even where the study used another organism, and not in the table's order.

Column: jm5c02481.nxml-2-PARP_enzyme
Genes (10): PARP4 PARP3 TNKS2 PARP15 PARP12 PARP11 TNKS PARP10 PARP1 PARP2
